Paper: PMC7718386
Gene lists read by software from the paper's tables and supplementary files (Rummagene). Names were converted to human gene symbols, whatever the organism studied; row order is not kept.

Column: NIHMS1632645-supplement-13.xlsx-Table_S7_pairing_with_Beltran_e-Unnamed_5
Caption: miRNAs and NEPC/AR gene signature and identified a set of 134 reciprocal miRNA/mRNA pairings (**Table S7**)
Genes (65): TRIM9, FOLH1, SLC25A37, KLK2, NKX3-1, NRSN1, ID1, SEM1, ELL2, EPN3, TMPRSS2, RB1, RGS7, GNAO1, MAN1A1, CAND2, TBC1D9B, GATA2, RBBP6, DICER1, PROX1, ADAM7, CCND1, AR, CAMKK2, ASXL3, MAP10, MAPRE2, PIEZO1, CD200, CSDE1, OPHN1, SLC44A4, FKBP5, RAB27B, ZBTB10, CYLD, HERC3, NDRG1, JAKMIP2, CIITA, SYT11, PAX8, ST8SIA3, SVOP, TNK1, KIAA0408, RGS10, BRINP1, EZH2, CREBBP, MYCN, MYH9, PIP4K2B, PMEPA1, FHIT, AURKA, ARHGAP8, MED28, MAF, DNMT1, GNMT, CENPN, FOXP1, ETV5

Column: NIHMS1632645-supplement-13.xlsx-Table_S7_pairing_with_Beltran_e-Unnamed_6
Caption: miRNAs and NEPC/AR gene signature and identified a set of 134 reciprocal miRNA/mRNA pairings (**Table S7**)
Genes (63): CYLD, FOXP1, EZH2, ZBTB10, PAX8, MYH9, RGS7, RAB27B, JAKMIP2, FOLH1, MAN1A1, SVOP, CCND1, NKX3-1, DNMT1, DICER1, FKBP5, TBC1D9B, AR, CIITA, PIEZO1, GATA2, MED28, ELL2, RGS10, KLK2, CAND2, GNAO1, ADAM7, CSDE1, RBBP6, BRINP1, CD200, EPN3, AURKA, NRSN1, CENPN, SLC44A4, TRIM9, CAMKK2, OPHN1, MAP10, PROX1, MAPRE2, MAF, ASXL3, SLC25A37, TNK1, HERC3, ETV5, RB1, SEM1, CREBBP, NDRG1, ST8SIA3, PMEPA1, GNMT, TMPRSS2, PIP4K2B, KIAA0408, FHIT, SYT11, MYCN
